Paper: PMC10877772
Gene lists read by software from the paper's tables and supplementary files (Rummagene). Names were converted to human gene symbols, whatever the organism studied; row order is not kept.

Column: 40168_2023_1743_MOESM5_ESM.xlsx-D-Unnamed_1
Genes (1138): A1CF, ABCB10, ABCB11, ABCB6, ABCC2, ABCD1, ABCD3, ABCG2, ABCG5, ABHD3, ABHD5, ABHD6, ACAA1, ACADM, ACADS, ACADSB, ACADVL, ACE, ACE2, ACO2, ACOT11, ACOX1, ACP2, ACSL3, ACSL5, ACSS1, ACSS3, ACTB, ACTN4, ADAM8, ADCK5, ADCY7, ADGRG6, ADGRG7, ADIPOR2, ADTRP, AFTPH, AGFG1, AGPAT3, AHCY, AHCYL1, AHCYL2, AK1, AKR1E2, AKR7A2, ALAS1, ALDH18A1, ALDH1B1, ALDH3A2, ALDOB, ALS2CL, AMBP, ANKH, ANKRD6, ANKS4B, ANO5, ANO9, ANPEP, ANXA11, ANXA13, AOC1, AP1B1, AP1M2, AP3B1, APC, APLP2, APOA1, APOA2, APOA4, APOB, APOC2, APOC3, APOC4, APOE, APOM, AQP10, AQP11, AQP3, AQP8, AREG, AREL1, ARFGAP3, ARHGAP26, ARHGAP27, ARHGAP35, ARHGEF16, ARHGEF28, ARHGEF5, ARID3A, ARL4A, ARRDC4, ARSB, ARSD, AS3MT, ASB13, ASRGL1, ASS1, ATAD1, ATG4D, ATL2, ATOX1, ATP10B, ATP11A, ATP13A3, ATP1A1, ATP1B1, ATP2A2, ATP2B1, ATP5F1A, ATP5MC1, ATP5ME, ATP5MK, ATP6AP1, ATP6AP2, ATP6V0A1, ATP6V0B, ATP6V0C, ATP6V0D1, ATP6V1C1, ATP8B1, AUH, AUP1, B2M, B3GNT2, B3GNT5, B3GNT8, B4GALT1, B4GALT5, BACH1, BAG1, BAG3, BAIAP2L1, BAIAP2L2, BBOX1, BCAR1, BCAR3, BCL2L15, BCR, BDH2, BEX4, BHLHE40, BHLHE41, BIRC3, BKGD, BLTP3B, BNIP3, BNIP5, BPNT1, BRI3BP, BTBD3, BTNL2, C11orf86, C1orf115, C1orf210, C3orf85, CA1, CA2, CA4, CALM3, CALML4, CAMSAP3, CANX, CAPN15, CAPN5, CARMIL1, CARNMT1, CASP10, CASP3, CASP7, CAST, CAT, CCDC120, CCDC186, CCL16, CCL20, CCSER1, CD151, CD302, CD82, CDC14A, CDC26, CDH1, CDH17, CDHR2, CDHR5, CDK18, CDKN1C, CDKN2B, CDS1, CDX2, CEBPG, CEMIP2, CEP350, CERS6, CFTR, CHCHD10, CHD7, CHKA, CHMP4C, CHP1, CHP2, CHPT1, CHST4, CIDEB, CIDEC, CISD3, CISH, CLCA2, CLCN2, CLCN5, CLDN2, CLDN3, CLDN4, CLIC5, CLMN, CLRN3, CLTB, CMTM4, CNDP2, CNNM4, COASY, COL17A1, COMT, COPZ1, CORO2A, COX4I1, COX5B, COX6A1, COXFA4L3, CPEB4, CPNE8, CPPED1, CPS1, CPT1A, CRAT, CREB3L3, CROT, CRYBG1, CRYBG2, CRYL1, CRYZ, CSRNP3, CSTA, CSTB, CTH, CTNNB1, CTNND1, CTSA, CTSB, CTSC, CTSD, CTSH, CTSL, CTSS, CTSV, CTSZ, CTTN, CYB561A3, CYB5A, CYCS, CYP2W1, CYP51A1, DAB1, DAB2, DAO, DBI, DDC, DDHD1, DDI2, DDIT3, DDIT4, DDR1, DECR2, DEGS2, DENND2D, DENND5B, DGAT1, DGAT2, DGKZ, DHCR24, DHCR7, DHRS1, DHRS11, DIO1, DLST, DMBT1, DNAJB1, DNAJB9, DNAJC13, DNAJC22, DNAJC5, DNM2, DNPEP, DOK4, DPEP1, DPP4, DPYD, DQX1, DSC3, DSG2, DSP, DST, DUOX2, DUSP16, DUSP5, DYNLL2, DYRK2, ECHDC2, EDEM1, EEF2K, EFCAB14, EFHD2, EFNA1, EFNA4, EFNB1, EFNB2, EHD1, EHHADH, EIF1AY, EIF4G1, ELF3, ELOVL1, ELOVL6, EMC1, EMP1, ENO1, ENPEP, ENPP3, ENPP7, ENSA, ENTPD5, ENTPD7, EPB41L3, EPB41L4B, EPCAM, EPHA1, EPN1, EPS8L2, EPS8L3, ERBB2, ERBB3, EREG, ERICH4, ESRP1, ESRRA, ETHE1, ETNK2, EXPH5, EXT1, EZR, F10, F2, F2RL1, FAAH, FABP1, FABP2, FAM110C, FAM131C, FAM135A, FAM13B, FAM162A, FAM177A1, FAM3B, FAM53A, FAT1, FBP1, FBP2, FBXO25, FERMT1, FEZ2, FGD3, FGD4, FGFR3, FH, FHDC1, FHIP1B, FLCN, FLNB, FLVCR1, FRK, FRRS1, FSD1L, FTL, FUCA1, FUOM, FYB2, FZD4, FZD5, G6PC1, GADD45A, GALE, GALNS, GALNT10, GALNT3, GALT, GAPDH, GAS2L3, GATA4, GATA6, GATM, GBA1, GBA2, GBA3, GCA, GCAT, GCKR, GCLC, GDI2, GDPD2, GDPD5, GFPT1, GGACT, GGH, GHITM, GIPC2, GK5, GLA, GLIPR1, GLMP, GLYCTK, GMPR2, GNA11, GNAZ, GNPDA1, GNS, GOLGA4, GOLGB1, GOT1, GOT2, GPA33, GPAT3, GPD1, GPD1L, GPI, GPR160, GPRC5A, GPX2, GPX3, GRAMD1C, GRHPR, GRINA, GRN, GRTP1, GSDMB, GSDMD, GSR, GSTA2, GSTK1, GTF2H1, GUSB, H2AJ, HAAO, HACL2, HADH, HADHA, HADHB, HDHD3, HDLBP, HECTD3, HEPACAM, HEPH, HERC4, HEXB, HHLA2, HIGD2A, HKDC1, HMGCR, HMGCS1, HNF1A, HNF1B, HNF4A, HNF4G, HOMER2, HOOK2, HPS1, HSBP1, HSD17B13, HSD17B14, HSD17B2, HSPA4, HSPA5, HSPA9, HYAL1, HYI, HYOU1, IFNGR1, IGF2BP2, IGF2R, IGSF9, IHH, IL22RA1, ILRUN, IMMT, INSIG1, IPMK, IPO8, IQGAP2, IRF6, IRF7, ISG15, ITCH, ITGA2, ITGA3, ITGB4, ITGB8, ITIH4, ITM2C, ITPK1, ITPR3, IVNS1ABP, IYD, JAG1, JUP, KCNJ13, KCNK5, KDM5B, KGD4, KIAA0930, KIAA1217, KIF1B, KIF21A, KIF3B, KIFC2, KLC4, KLF10, KLF5, KLHL3, KPNA4, KRT14, KRT20, KRT8, LAD1, LAMA3, LAMP1, LAMP2, LAP3, LASP1, LBP, LCLAT1, LCOR, LCORL, LEAP2, LECT2, LETM1, LGALS2, LGALS3, LGALS4, LGALS8, LGALSL, LGMN, LGR4, LIMA1, LIPA, LIPH, LMNA, LMO4, LMO7, LMTK2, LONP2, LPCAT3, LPGAT1, LPIN2, LRAT, LRATD1, LRATD2, LRP10, LRP2, LRPAP1, LRRC1, LRRC19, LRRC66, LSR, LUZP1, LXN, LYSMD3, MACC1, MAF, MAFF, MAL2, MALL, MALRD1, MAOB, MAP2K2, MAP2K3, MAP7, MAPK13, MAPK3, MAPK6, MARVELD2, MARVELD3, MAX, MCEE, MCFD2, MCL1, MCOLN2, MCRIP2, MDH2, MELTF, MEP1B, MET, MFF, MFSD1, MFSD11, MFSD12, MFSD2A, MGAT4A, MGAT4B, MGST2, MIER3, MINK1, MISP, MKKS, MMADHC, MME, MMP20, MOCS2, MORF4L2, MOSPD1, MOSPD2, MOV10, MPP1, MPZL2, MPZL3, MROH1, MS4A10, MSMO1, MSRA, MSRB1, MST1R, MT-ATP6, MT-ATP8, MT-CO1, MT-CO2, MT-CO3, MT-CYB, MT-ND1, MT-ND2, MT-ND3, MT-ND4, MT-ND4L, MT-ND5, MT-ND6, MT1A, MT2A, MTFR1, MTMR10, MTMR11, MTMR8, MTTP, MUC13, MVP, MXD1, MYH14, MYO1A, MYO1D, MYO6, MYO7B, MYORG, MYRFL, NADK, NADSYN1, NAGA, NAGS, NAPRT, NCLN, NCOA4, NDFIP2, NDUFB4, NDUFB9, NEDD4L, NEDD9, NEU1, NFE2L1, NFKBIB, NFKBIZ, NGEF, NHERF1, NHERF4, NHLRC3, NHSL1, NIPAL1, NIT1, NKTR, NMNAT1, NOL4L, NPC1L1, NPC2, NPL, NPTN, NR1H4, NR1I2, NR2F6, NR5A2, NRIP1, NSDHL, NUDT12, NUMB, NUS1, OAS2, OCLN, ODC1, OGDH, ONECUT2, OPLAH, OPTN, OS9, OSBPL10, OSGIN1, OTC, OVOL1, P4HB, PACSIN2, PAK1, PALS1, PAPSS2, PARD6B, PARM1, PARP15, PARP3, PARP9, PATJ, PCGF3, PCK2, PCSK5, PCYT1A, PCYT2, PDCD10, PDE9A, PDGFA, PDIA2, PDIA4, PDLIM5, PDXK, PDZK1, PEDS1, PEMT, PEPD, PERP, PFKFB4, PFKL, PFKP, PGAM1, PGAP1, PGAP6, PGM1, PGPEP1, PGRMC1, PGRMC2, PHETA1, PHLDA2, PIK3C2A, PIK3C2B, PIP5K1B, PKM, PKP2, PKP3, PLA1A, PLA2G12B, PLA2G7, PLAAT3, PLAGL2, PLBD1, PLBD2, PLD1, PLEK2, PLEKHA1, PLEKHA7, PLEKHG6, PLEKHM1, PLGRKT, PLIN3, PLLP, PLOD1, PLOD2, PLP2, PLS1, PLSCR1, PLXNB2, PM20D2, PMM1, PNPLA2, PNPO, POFUT1, POR, PPARGC1A, PPP1R1A, PPP2CB, PPP2R1A, PPP3CC, PPP6R3, PRADC1, PRDM1, PRDM4, PRDX5, PRDX6, PRELID1, PRKAB2, PRKAG2, PRKCD, PRKG2, PRNP, PRR15, PRXL2A, PSAP, PSEN1, PSPH, PTBP3, PTP4A1, PTPN3, PTPRF, RAB11A, RAB11FIP3, RAB11FIP5, RAB17, RAB1A, RAB24, RAB25, RAB30, RAB32, RAB3GAP2, RAB42, RAB5C, RAB9A, RAC1, RANBP2, RAPGEFL1, RARRES1, RBM47, RBP2, RBP5, RDH11, RDH5, RENBP, RESF1, RETREG1, RETSAT, RFESD, RHOC, RHOD, RHOF, RHOU, RHPN2, RIDA, RIOK3, RIPK1, RNF103, RNF128, ROCK2, ROGDI, ROS1, RPS6KA5, RRAGC, RSAD2, RXRA, S100A14, S100A6, S100G, SACK1G, SACK1H, SAR1B, SAT1, SATB2, SBDS, SC5D, SCARB2, SCIN, SCML4, SCNN1A, SDCBP2, SDSL, SEC13, SEC16B, SEC24A, SECISBP2L, SELENOP, SEMA3B, SEMA4B, SEMA6A, SERINC2, SERINC3, SERPINB1, SERPINB6, SERPINF2, SESN3, SFT2D2, SFTA2, SGK1, SGK2, SGK3, SGMS2, SGPL1, SGPP2, SH3D19, SIGIRR, SIGMAR1, SKIL, SLC10A2, SLC12A7, SLC13A1, SLC15A1, SLC16A1, SLC16A13, SLC16A5, SLC16A6, SLC18B1, SLC19A3, SLC22A23, SLC23A1, SLC25A1, SLC25A13, SLC25A15, SLC25A20, SLC25A22, SLC25A27, SLC25A34, SLC25A36, SLC25A4, SLC25A5, SLC26A11, SLC26A2, SLC26A3, SLC27A4, SLC28A1, SLC28A2, SLC2A13, SLC2A2, SLC2A8, SLC30A1, SLC30A10, SLC31A1, SLC35B1, SLC35D1, SLC35F5, SLC37A2, SLC37A4, SLC38A9, SLC39A4, SLC39A5, SLC39A8, SLC39A9, SLC3A1, SLC40A1, SLC43A2, SLC44A4, SLC46A3, SLC47A1, SLC49A4, SLC4A4, SLC51A, SLC51B, SLC5A1, SLC5A10, SLC5A12, SLC5A6, SLC5A9, SLC60A2, SLC66A1, SLC67A1, SLC67A2, SLC6A19, SLC6A20, SLC6A8, SLC7A7, SLC7A8, SLC7A9, SLC8B1, SLC9A2, SLPI, SMIM31, SMLR1, SMPD2, SMPDL3A, SMPDL3B, SNX4, SNX8, SNX9, SOAT2, SOD2, SORD, SORT1, SOWAHA, SOX6, SPHK2, SPINK4, SPINT1, SPINT2, SPP1, SPPL2A, SPTLC1, SQSTM1, SRXN1, SS18L2, ST14, ST3GAL1, ST3GAL5, STAP2, STARD4, STAT3, STK17B, STK24, STK25, STRBP, STX18, STX3, SUCLG2, SUCO, SULT1B1, SURF4, SYNE3, TAOK3, TARS3, TAX1BP3, TBC1D1, TBC1D10A, TBC1D8, TBC1D9B, TBX3, TCN2, TCP11L1, TDP2, TDRD7, TENT4B, TES, TFG, TFRC, TH, THRB, TINAG, TINAGL1, TKFC, TM4SF20, TM4SF4, TM6SF2, TMBIM1, TMBIM6, TMC4, TMC5, TMED7, TMEM120A, TMEM125, TMEM135, TMEM139, TMEM144, TMEM150B, TMEM171, TMEM176B, TMEM236, TMEM238, TMEM245, TMEM253, TMEM33, TMEM45B, TMEM54, TMEM63B, TMEM65, TMEM92, TMEM98, TMIGD1, TMPRSS2, TNFRSF12A, TNFRSF21, TOB1, TOB2, TOM1L1, TONSL, TOR1AIP2, TP53INP2, TPK1, TPP1, TRAF4, TRAK1, TRAM2, TRIB3, TRIM15, TRIM40, TRPM4, TRPM6, TSC22D1, TSPAN1, TSPAN13, TSPAN15, TSPO, TST, TTC38, TTYH2, TUBAL3, TUBB1, TUT7, TWF1, TXNDC17, TXNDC5, TXNRD1, U2AF2, UACA, UBC, UBE2J1, UBL3, UBQLN1, UCK1, UGCG, UGDH, UGT2A3, UNC5B, UNC5CL, UPK3A, USH1C, USO1, USP53, VAMP8, VAT1, VCP, VDR, VIL1, VIPR1, VKORC1L1, VMP1, VNN1, VPS4B, WBP2, WIPF2, WIPF3, XPC, XPNPEP1, XPNPEP2, XPO4, YES1, ZBTB7B, ZC3H12A, ZCCHC14, ZDHHC18, ZDHHC7, ZDHHC9, ZFAND2A, ZFAND6, ZNF322, ZNF326, ZNF664, ZNF827

Column: 40168_2023_1743_MOESM9_ESM.xlsx-C-Unnamed_2
Genes (1192): A1BG, A1CF, A2M, AAMP, ABCB11, ABCD3, ABHD12, ACAA1, ACADM, ACADSB, ACADVL, ACER3, ACOX1, ACP5, ACSL1, ACSL3, ACSL4, ACSS3, ACTB, ACTG1, ACTN4, ACTR3, ACYP2, ADGRE5, ADGRL4, ADH5, ADISSP, ADORA3, AFMID, AFP, AGFG1, AGMAT, AGT, AHSG, AHSP, AIF1, AIMP1, AK6, AKAP12, AKAP9, AKIRIN2, AKR1B1, AKR1D1, AKR7A2, ALAS1, ALB, ALCAM, ALDH1A1, ALDH2, ALDH3A2, ALDOB, ALOX5AP, ALYREF, AMBP, ANAPC13, ANAPC15, ANAPC16, ANG, ANGPTL4, ANKRD12, ANKRD39, ANXA5, AP2S1, APBB1IP, APC, APCS, APOA1, APOA2, APOB, APOC2, APOC3, APOC4, APOE, APOH, APOM, APP, APRT, ARG1, ARHGAP18, ARHGAP5, ARHGDIA, ARL1, ARMCX1, ARMCX3, ARPC1B, ARPC2, ARPC3, ARPC4, ARPC5, ARPC5L, ASAH1, ASGR1, ASGR2, ASH1L, ASRGL1, ASS1, ATF3, ATF4, ATF5, ATG3, ATOX1, ATP1A1, ATP2B1, ATP5F1A, ATP5F1C, ATP5F1E, ATP5MC1, ATP5MC2, ATP5MC3, ATP5ME, ATP5MK, ATP5PB, ATP6AP1, ATP6AP2, ATP6V0B, ATP6V0C, ATP6V0D1, ATP6V1B2, ATP6V1C1, ATP6V1D, ATP6V1F, ATP6V1G1, ATP6V1G3, ATRX, AURKAIP1, AZU1, B2M, BANF1, BCAP29, BCAP31, BCL2A1, BCLAF1, BHMT, BIRC3, BLVRB, BOD1L1, BOLA3, BPTF, BRD2, BRI3, BRK1, BST2, BTG1, BTG2, BUB3, BUD23, BUD31, BZW1, C11orf58, C1QA, C1QB, C1QC, C3, C3orf38, C4BPA, C5, C5AR1, C8A, CACYBP, CALCOCO2, CALD1, CALM1, CALM3, CALR, CAMK1, CAMTA2, CAP1, CAPNS1, CAPZA1, CAPZA2, CAPZB, CASP7, CAT, CAVIN2, CCAR1, CCDC124, CCDC50, CCDC59, CCDC93, CCL14, CCL16, CCL3L1, CCL5, CCN2, CCND2, CCNG1, CCNL1, CCNL2, CCT2, CCT3, CCT4, CCT5, CCT8, CD14, CD163, CD207, CD300C, CD44, CD52, CD53, CD63, CD68, CD74, CD93, CD99, CDC42, CDK2AP2, CDK4, CEPT1, CERS4, CFDP1, CFL1, CFLAR, CFP, CHCHD10, CHCHD3, CHCHD5, CHD1, CHD2, CHID1, CHMP4B, CHMP5, CIRSR, CISD2, CISD3, CLDND1, CLEC14A, CLEC3B, CLEC4F, CLEC4G, CLIC4, CLTA, CLU, CLUH, CNDP2, COA3, COL18A1, COL1A2, COL3A1, COL4A2, COMMD3, COMMD4, COMMD6, COPS2, CORO1B, COTL1, COX17, COX4I1, COX5A, COX5B, COX6A1, COX6C, COX7A2, COX7C, COX8A, CPB2, CPS1, CREB3, CREB3L3, CREBZF, CRYZ, CSRP1, CST3, CSTA, CSTB, CTH, CTNNA1, CTNNB1, CTSA, CTSB, CTSD, CTSH, CTSL, CTSS, CTSV, CTSZ, CTTNBP2NL, CUTA, CYB5A, CYBA, CYBB, CYC1, CYCS, CYP7B1, CYRIB, DBNDD2, DBNL, DCTN3, DDIT4, DDRGK1, DDT, DDX17, DDX39A, DDX3X, DDX5, DHCR24, DHX29, DIABLO, DKC1, DLC1, DNAJA2, DNAJB1, DNAJC12, DNAJC15, DNAJC8, DNASE1L1, DNASE2, DPYS, DRAM1, DRAM2, DRAP1, DST, DSTN, DUSP1, DUSP2, DYNLL1, DYNLRB1, EBNA1BP2, ECM1, EDEM1, EEF1AKMT1, EEF1D, EEF1E1, EFHD2, EGR1, EHD1, EIF1, EIF2S1, EIF2S2, EIF3D, EIF3F, EIF3H, EIF3I, EIF3K, EIF4A1, EIF4A2, EIF4A3, EIF4E, EIF4EBP1, EIF4G1, EIF5B, EIF6, ELAVL1, ELOC, EMD, EMG1, EMILIN1, ENG, ENO1, EPB41L2, EPB41L3, ERH, ERP29, ESD, ETF1, ETFB, ETHE1, ETS1, ETS2, EVL, EXOSC5, EZR, F10, F12, F2, F2R, F9, FABP1, FABP5, FAM111B, FAM120A, FAM32A, FBL, FBP1, FCER1G, FCGRT, FCN1, FCN2, FERMT2, FERMT3, FETUB, FGB, FGG, FGL1, FGR, FKBP11, FKBP4, FKBP5, FLNA, FLOT1, FMO1, FN1, FNBP4, FNDC3B, FNTA, FOLR1, FOS, FTL, FUNDC2, FXYD1, FZD4, G6PC1, GABARAP, GABARAPL1, GADD45GIP1, GALK1, GAMT, GAPDH, GASK1B, GBA1, GBE1, GC, GCHFR, GET3, GGA2, GINM1, GJB1, GLMP, GLRX2, GLRX5, GLUD1, GM2A, GMFG, GMPR, GMPR2, GNAI2, GNB1, GNB2, GNG11, GNG2, GNPDA1, GNS, GOLGA4, GOLGB1, GORASP2, GPBP1, GPC3, GPD1L, GPI, GPNMB, GPX1, GPX4, GRB2, GRK3, GRN, GRSF1, GSN, GSTO1, GUSB, GYG1, H2AZ1, HAO2, HAVCR2, HBB, HBM, HCK, HCLS1, HDGF, HDLBP, HEBP1, HECTD1, HEPACAM, HERPUD1, HES1, HGFAC, HIF1A, HIKESHI, HIPK1, HLA-DRA, HLTF, HMGA1, HMGB2, HMGN2, HNMT, HNRNPA3, HNRNPAB, HNRNPH1, HNRNPM, HPD, HPGD, HPX, HRG, HSBP1, HSD11B1L, HSD17B10, HSD17B13, HSD17B4, HSD3B7, HSDL2, HSPA5, HSPA8, HSPB1, HSPD1, HSPE1, HYOU1, HYPK, IAH1, IARS1, ICAM1, ICAM2, ID3, IDH2, IDH3G, IFI30, IFI6, IFNGR2, IGFBP2, IGFBP7, IGSF6, IL13RA1, IL18, IL6ST, ILF2, IMP4, INSIG1, IPO5, IQGAP1, ISG15, ISYNA1, ITGA5, ITGB1, ITIH2, ITIH4, ITM2B, IVNS1ABP, JMJD1C, KDR, KLF2, KNG1, KRT18, KRT8, KRTCAP2, KTN1, KXD1, LAMP1, LAMTOR1, LAMTOR2, LAMTOR3, LAMTOR4, LAMTOR5, LAPTM4A, LAPTM5, LARP4, LAT2, LBP, LCP1, LECT2, LGALS1, LGMN, LIFR, LIPA, LIPC, LMAN1, LMNA, LRPAP1, LSM2, LSM3, LSM6, LTC4S, LTF, LY86, LY96, LYAR, LYVE1, M6PR, MACF1, MAGED1, MANF, MAP1LC3B, MAP4K4, MAPKAPK3, MARCKS, MAT2B, MAX, MBNL3, MCL1, MCUB, MEA1, MED1, MEF2A, MEF2C, MESD, MFSD1, MGMT, MGP, MICOS13, MIEN1, MIF, MLF2, MOB1A, MORF4L2, MPC2, MPP1, MRC1, MRPL11, MRPL17, MRPL20, MRPL21, MRPL24, MRPL27, MRPL36, MRPL39, MRPL40, MRPL51, MRPL52, MRPL55, MRPL57, MRPS12, MRPS18A, MRPS23, MRPS25, MRPS26, MRPS6, MRPS7, MRTO4, MSL3, MSMB, MSN, MSR1, MST1, MT-ATP6, MT-CO1, MT-CO2, MT-CO3, MT-CYB, MT-ND1, MT-ND3, MT-ND4, MT-ND4L, MT-ND5, MT-ND6, MT1A, MT2A, MTCH1, MX2, MYDGF, MYL6, MYO5A, NAA10, NAA20, NAGK, NANS, NAP1L1, NARS1, NASP, NBR1, NCF2, NCF4, NDFIP1, NDFIP2, NDUFA1, NDUFA10, NDUFA12, NDUFA8, NDUFB10, NDUFB11, NDUFB2, NDUFB4, NDUFB6, NDUFB7, NDUFB9, NDUFC1, NDUFS3, NDUFS5, NDUFS6, NDUFS7, NDUFS8, NDUFV2, NECAP2, NEDD8, NELL2, NFAM1, NFE2L1, NFE2L2, NFKBIA, NFKBIZ, NIBAN1, NIN, NIPBL, NKG7, NKTR, NME1, NME2, NMI, NOL7, NOLC1, NOP10, NPC2, NPL, NPM1, NPM3, NR2F1, NRP1, NSD3, NUCLEOLIN, NUDC, NUDT3, NUFIP2, NUP50, NUPR1, NXT2, OAZ1, OIT3, ORAI1, OSBPL1A, OSTC, OSTF1, P4HB, PALM2AKAP2, PARK7, PARP1, PARVG, PBRM1, PCBD2, PCK1, PCMT1, PCNA, PDAP1, PDCD10, PDCD5, PDHB, PDIA4, PECAM1, PECR, PEG10, PEMT, PEPD, PFDN1, PFDN2, PFKL, PFN1, PGAM1, PGK1, PGLYRP1, PGM1, PGRMC1, PHACTR1, PHACTR2, PHAX, PHB1, PHF5A, PHYH, PID1, PIP4K2A, PITHD1, PKM, PLA2G7, PLD3, PLEK, PLG, PLIN2, PLK2, PLVAP, PNISR, PNRC1, PNRC2, POLE4, POLR1D, POLR2D, POLR2E, POLR2F, POLR2G, POLR2I, POLR2K, POMP, POP7, POSTN, PPFIBP1, PPID, PPP1CA, PPP1R12A, PPP1R14B, PPP1R18, PPP2CA, PPP3CC, PPP4R3A, PRDX5, PRDX6, PRELID1, PRKCZ, PRMT1, PROC, PROS1, PRP4K, PRPS1, PRPS2, PRTN3, PRXL2A, PSAP, PSENEN, PSMA3, PSMA4, PSMA6, PSMA7, PSMB1, PSMB10, PSMB2, PSMB3, PSMB4, PSMB6, PSMB7, PSMB8, PSMB9, PSMC1, PSMC3, PSMD14, PSMD7, PSME1, PTGES3, PTGR1, PTMA, PTP4A1, PTPMT1, PTPN1, PTPN18, PTPN6, PTPRB, QSOX1, RAB10, RAB11A, RAB2A, RAB32, RAB5A, RAB5C, RAB7A, RAB8B, RABAC1, RAC1, RACK1, RAD21, RALY, RAMP2, RAN, RANBP1, RAP1A, RAP1B, RAP2B, RARRES2, RARS1, RB1CC1, RBBP4, RBM26, RBMS1, RBP1, RBP4, RBX1, RCL1, RCSD1, RDH16, REL, RER1, RESF1, RETN, REX1BD, RFC2, RFXANK, RGN, RGS1, RGS10, RGS18, RGS19, RGS2, RHOA, RHOC, RHOG, RHOQ, RIDA, RILPL2, RIT1, RNASEH2C, RNF10, RNF125, RNF128, RNF13, RNF181, RNF2, RNH1, ROCK1, RPIA, RPL10, RPL11, RPL18, RPL22, RPL23, RPL26L1, RPL27, RPL3, RPL32, RPL36AL, RPL5, RPL6, RPL7, RPL7L1, RPL8, RPLP0, RPLP2, RPN1, RPS10-NUDT3, RPS11, RPS12, RPS13, RPS14, RPS15, RPS16, RPS18, RPS19BP1, RPS2, RPS20, RPS21, RPS23, RPS26, RPS27A, RPS27L, RPS28, RPS3A, RPS4X, RPS5, RPS6, RPS7, RPS9, RPSA, RRAGC, RRBP1, RSL1D1, RSRC2, RTCB, RTF2, RTRAF, S100A1, S100A10, S100A11, S100A12, S100A8, S100A9, S1PR1, SAFB2, SAMM50, SAP18, SARNP, SAT1, SCAF11, SCARB2, SCGB1A1, SDC2, SDC3, SDCBP, SDHB, SEC11C, SEC31A, SEC61A1, SEC61B, SEC61G, SEC62, SEL1L, SELENOH, SELENOP, SELENOT, SERBP1, SERPINA1, SERPINA11, SERPINA5, SERPINB1, SERPINC1, SERPIND1, SERPINF1, SERPINF2, SERPING1, SERPINH1, SETD2, SETD5, SF3B1, SF3B2, SF3B5, SFT2D1, SGK1, SH3BGRL, SH3BGRL3, SH3GLB1, SHMT1, SIRT2, SKAP2, SLC15A3, SLC25A15, SLC25A3, SLC25A5, SLC2A2, SLC38A2, SLC38A4, SLC39A7, SLC3A2, SLC40A1, SLC48A1, SLC7A2, SLC7A7, SLC7A8, SLK, SMAP2, SMDT1, SMIM19, SMPDL3A, SNF8, SNRNP200, SNRPA1, SNRPC, SNRPD1, SNRPD3, SNRPE, SNRPF, SNX10, SNX2, SNX24, SNX3, SNX6, SNX9, SOD1, SON, SORD, SPAG9, SPART, SPCS1, SPCS3, SPEN, SPI1, SPIC, SPON2, SPP2, SPTBN1, SPTSSA, SQSTM1, SREK1, SRGN, SRI, SRP14, SRRM2, SRSF6, SRSF7, SRSF9, SSB, SSR1, SSR4, ST13, ST3GAL1, ST6GAL1, ST6GALNAC4, STAB1, STARD3NL, STAT3, STEAP4, STIP1, STK17B, STRAP, STUB1, STX7, STX8, SUCLG1, SULT2A1, SUMO1, SUMO2, SURF4, TAF15, TAF1D, TALDO1, TAT, TBC1D1, TBCA, TCEA1, TCF4, TCIRG1, TCP1, TDO2, TF, TFG, TFPI2, TFR2, TFRC, TGFBR2, TGFBR3, TGIF2-RAB5IF, THOC7, THYN1, TIA1, TIMD4, TIMM10, TIMM13, TIMM8B, TIMP1, TIMP2, TIMP3, TKT, TLE5, TLN1, TM4SF1, TM4SF4, TM9SF2, TM9SF3, TMA7, TMED10, TMED4, TMEM131, TMEM147, TMEM165, TMEM176B, TMEM245, TMEM50A, TMEM59, TMEM9B, TMSB10, TMSB4X, TNFAIP8, TOMM7, TPD52, TPD52L2, TPI1, TPM2, TPM3, TPT1, TRA2B, TRAPPC2L, TRAPPC4, TRIB1, TRIM38, TRIP11, TRIP12, TRIR, TRPM7, TSC22D1, TSPAN4, TSPO, TSR3, TST, TTR, TUBA1B, TUBB, TUBB2B, TUT4, TWF2, TXN2, TXNDC17, TXNL1, TXNRD1, TYROBP, UBB, UBE2D2, UBE2D3, UBE2E1, UBE2H, UBE2M, UBE2V1, UBE2V2, UBXN1, UCHL3, UCHL5, UFD1, UFM1, UGCG, UGP2, UQCC2, UQCRQ, USP7, VAMP5, VAMP8, VAPA, VAPB, VAV1, VCAM1, VEGFB, VIM, VMP1, VPS26A, VPS28, VPS29, VPS35, VPS36, VSIG4, VTI1B, VTN, WASHC3, WDR1, WSB1, XRN2, XTBD1, YBX3, YKT6, YTHDC1, YWHAQ, ZC3H14, ZC3H15, ZDHHC3, ZFP36, ZFP36L1, ZFP36L2, ZRANB2
